Paper: PMC4768776
Gene lists read by software from the paper's tables and supplementary files (Rummagene). Names were converted to human gene symbols, whatever the organism studied; row order is not kept.

Column: jrd-62-029.nxml--Gene
Caption: and H2AFZ mRNA expression were designed using Primer-BLAST. The primer details are shown in **Table 1**  Information about the primer sequences used for RT-PCR or qRT-PCRMX1-aGCTCTTGGACTCCATATCTTCACMX1BMX2IFN-αIFNAR1IFNAR2IRF3IRF9H2AFZ
Genes (6): H2AZ1, IFNAR1, IFNAR2, IRF3, IRF9, MX2
